Paper: PMC5761873
Gene lists read by software from the paper's tables and supplementary files (Rummagene). Names were converted to human gene symbols, whatever the organism studied; row order is not kept.

Column: pone.0190485.s005.docx-0-Target_Genes
Caption: targets contain SINE elements and harbor target-binding sites of corresponding piRNAs within 3/UTR regions (**S5 Table**)  List of target genes harboring SINE elements which is targeted by differentially expressed up-regulated piR-52207 in (A) ENOCa and (B) SOCa.(DOCX)  Click here for additional data file
Genes (10): FAM114A1, MPHOSPH8, EIF2S3, JOSD1, ZMYM6, S100PBP, ACTR10, MTR, WAC, NUDT4

Column: pone.0190485.s005.docx-1-Target_Genes
Genes (6): LDAF1, ACTR10, C2CD2, PLEKHA5, MPHOSPH8, TMX4
